Gene lists read by software from the paper's tables and supplementary files (Rummagene). Names were converted to human gene symbols, whatever the organism studied; row order is not kept.

Genes (211): MYO15A, SIN3A, SNX17, SUPT4H1, SLC26A8, KIT, AGT, ABCA1, RAMP2, RNF20, ADCYAP1R1, HRG, E2F7, OR2AG1, SMAD6, PPP1R9A, PMS2, SIDT2, NKX2-5, HNF1B, HRAS, REM1, SIRT7, MFF, INPP5F, PTPN6, TAS2R14, STBD1, WNT7B, ST8SIA1, POPDC1, IRAK4, MYOG, COLEC12, SUPT6H, F2, AURKA, DNMT1, WEE2, GIGYF2, RHOD, LTC4S, ZNF335, PRR5, CST4, SPX, CSF2RB, MAPK3, MOV10L1, PTGER2, TAP2, C5AR2, HIF1A, ECT2, NAPA, PRKCB, CCDC22, KCNE3, EIF4ENIF1, HSP90B1, EPM2A, TMX3, KCNA5, HES5, BCL6, CANX, ZBTB14, TESC, DMBX1, ZC3H15, DCUN1D2, NOC4L, PLIN1, MAPK9, PYDC1, UTP14A, NTNG1, NKD1, MARK4, PPP3CA, PROC, CYC1, GPI, HSPBP1, OR4C13, NFKBIL1, SHMT1, ZNF148, FLCN, RDX, ZCCHC2, PRKCG, SLC35D1, AGL, ALAD, ANXA3, SCYL1, DHFR2, RGS12, ARHGEF39, IFI27, LGALS3, STK4, LRRK2, MRPS9, NKD2, HS6ST2, ASPNAT, UCHL1, OPN1MW2, GRIA1, WFDC1, PPP2R3A, KIF27, LYN, GHRH, SETD1A, PTPN11, UQCC3, FOXRED2, GAL, LUC7L2, UMODL1, DLC1, ATAD3B, ACOD1, ZBTB32, BCKDK, KRTAP10-12, L2HGDH, EGF, NR1H4, OLIG1, ABLIM2, XIAP, ODAD1, SLC30A2, OXNAD1, DPY19L2, LINGO1, MAP4K1, STAT5B, PRTFDC1, MAPK8IP1, SLC44A5, TRPM4, LGI1, PAFAH1B1, FZD2, ECI1, TNK2, KRT85, FHL2, ABL1, AURKC, LTK, FAF1, PPIE, IL23R, VAMP2, ZNF268, IFNA4, MCM3, MMP9, HIBADH, PRKAR1B, PIP4K2C, JARID2, TARBP2, MAPK13, C2CD4A, SUZ12, LTBR, IPO5, KARS1, BAG4, TLR5, CDKL5, CRYL1, UTS2R, WNT3, PDCD6, GAS6, SCRN2, TRH, PSEN1, NDRG4, JAK2, FOXC1, FN1, PTPN9, ANAPC10, PLEKHF1, RAB9B, CCL19, PRKD1, FOLR1, MECP2, ABCB11, C5, CHCHD3, ASB4, ERGIC3, LAMB4, MCIDAS, SFXN5, SLITRK6, SPTBN5, CDK5RAP2, FZD3, ENTPD4
Column: pone.0200003.s006.txt--Unnamed_702

Genes (212): S1PR5, PHLDA2, PSMD1, OC90, TWIST1, HACD1, PFN2, NSF, BRD4, GJB6, APOA1, PTPN22, PSMB5, GRB2, OR8K3, RHOH, MYO1D, FOXC1, RUNDC1, TATDN2, CER1, AXIN2, RASA2, RPGRIP1L, CREBL2, GATA6, HLA-DPB1, EXOC3, POLG, TEAD4, DQX1, PDCD10, KCNMB3, HOXB5, ATP6V0C, SOX17, CAMK1, INO80C, LATS1, IKBKB, HIPK2, TBXT, FCGRT, ASH1L, SRGAP2, AIM2, ADRA1B, PRKCQ, CLGN, PHETA2, ABCB9, CACNB2, SLC5A7, SPHK2, AVPR1A, OR52E1, UGCG, CTNNA2, EZH2, NME5, ROR2, CDK4, SLC39A1, ZNF208, RPS8, FBLL1, RHO, KCNQ4, ATP5F1D, UBE2N, GTF3A, NRF1, ACTR6, BTG4, IFT140, DMPK, IL1B, CKS1B, WASHC5, ACE, ZNF136, BRF2, ADNP, PDE6B, ADRB2, HSPA8, MAFF, UPP1, NANOS3, IRF7, ZNF33A, CDH17, MRAP, PTPRZ1, KIF25, VCL, SYVN1, SEMG1, EIF2B2, ATP6V1G1, CNGA2, TFG, SNRPG, BIRC2, CENPU, ENPP7, IFNA14, TP53, MID2, ARL8A, GLI3, CDH5, DCX, HS6ST1, AP4M1, TAF12, RNF20, CCNT1, PLA2R1, P2RY1, NUCKS1, TRPM3, FAIM2, GNMT, PNPLA8, PDK4, SELE, SGO1, ADRA2C, MACROD1, AMPD2, NLN, ADAM30, FPR1, HSPH1, LGI1, NEURL1, CAP2, INPP5K, CMTM1, PPP2CA, RABL2B, KCNA2, TOMM20L, RTKN, SEC24A, DRD3, MEAF6, PRG3, DNA2, STARD5, SRSF6, BARHL2, GRIK5, MED27, AP1B1, ATP1B3, TLR9, ABCC8, THRAP3, KNG1, RFK, PTPN1, MYH13, GDF7, ADGRA2, NBL1, SPATA6, C1QA, CYP3A7, SERPINF1, ADRA2B, KIF11, MTHFR, MRPS2, SMURF1, LCN12, MED13, GJA1, CAV3, CEBPE, RHOA, CCNL2, BST2, TOMM7, NCCRP1, ZNF431, NR4A3, SRC, DSCAML1, POU3F4, THAP1, CHD7, CHRNA9, PMVK, SYNDIG1, OR4F29, TNFAIP1, RRAGC, SYNGAP1, IDE, CEP89, DMTN, BDH1, CAMK2A, EGF, TAGLN3, NME3, TNFSF11, MIF, QSOX2, MRPS9
Column: pone.0200003.s006.txt--Unnamed_703

Genes (209): AURKA, EFTUD2, FXN, ANAPC10, PDCD10, TCF7L2, ZDHHC8, CHRNA3, GNG11, E2F4, NEK8, ID2, LTF, SURF6, TNFSF9, SERPINH1, PSMA1, ARHGDIA, LRP6, CHI3L1, SUPT7L, HDAC8, EXOC2, HMMR, AP3D1, CCR4, IL3RA, TRIM64B, FKBP14, LIMK1, DUSP3, SCN2B, UBE2B, KCTD11, UQCR10, COG7, ASPM, WNT9A, ARHGEF25, MME, COPS8, EPHA5, NPY, HSP90AA1, EPOR, MAST2, TERF1, HLA-DQA2, POGLUT2, BRAF, CCL13, TRIM16, LAMC1, CYP4F12, ZEB2, CD36, USPL1, SEMA3D, FAP, RCHY1, SRF, ATG16L1, UBE2Q1, GEMIN2, ENTPD2, CALCOCO2, TRAPPC1, PLPP3, TUBB6, PIK3AP1, UTF1, STX17, PSAP, GNAZ, TNFAIP3, PPM1A, IL24, SRSF7, INPP5B, PLAG1, ATF2, CUL4A, SLC24A3, NDUFA9, OR6S1, FGFR2, DIPK2A, PLS1, RLN2, CACNA2D4, GTSF1, PSAPL1, POU1F1, NME1, ARPC1A, UBA1, EPHB1, ACSF3, GLI1, TICAM1, TK1, MR1, DNPH1, ING4, WDR77, NR4A1, FCGR3A, TWF2, FGF9, TAS2R42, WNT5B, INO80, CRYM, AP1G2, ULK1, CYP2A6, NPFF, PLCB4, CD226, IL6, GZF1, LATS1, RCC2, SYK, ACD, KIT, OLR1, DEFA3, TMEM88, STXBP3, SPATA6, EGR3, REG3G, RPL13, TNC, NUP85, DPPA3, AIRE, AGRN, GPRIN1, GHRL, GSTM2, TRAM1L1, RBPJ, CCL2, CD1D, COA5, WAPL, TAP1, PEX19, BFSP2, ANGPT4, GRK4, DHX57, PRKCQ, SACK1E, PRAMEF1, IGF2, HBEGF, VAV2, BRAT1, MAGEA2, CTDNEP1, GRIN2C, TARDBP, CAPZB, MC1R, PRDX6, SCN3A, NPHP3, ECT2, CACNA1H, UBE2G2, ZHX2, TSPY2, SDHAF1, APCS, MRPL45, SETD3, RBM39, APC, BGLAP, SMO, TIMM23, MSTN, DHRS2, TPRA1, EIF5AL1, IRF8, FOXE3, ABCC4, CACNA1I, NR2E1, TMSB4X, FZD1, FGF18, PMEPA1, TRPC4AP, GATA5, SLC18A3, TWF1, GPER1, AGFG1, YY1, ABHD5, MAPK1, GAL, COL16A1, PPP1R1B
Column: pone.0200003.s006.txt--Unnamed_704

Genes (214): PAX4, AKAP6, C1QB, SDC4, KIF20A, CAPN2, GABRA5, AKAP1, KIT, S1PR3, ATIC, ITCH, RABEP1, STX8, EREG, ERCC6L2, EIF2B4, SOD2, SIRT2, KRTAP24-1, PRKACA, BTG4, NET1, PTPRO, ID1, AGK, CCR5, ADH1C, OR2F2, OTOF, ENG, FAS, OR5A1, GPD1, THY1, ADCY5, NRP1, PUDP, GRIN2D, FOXD1, TEK, EPS8, NEU1, LRFN2, INKA1, MTA3, CORO1C, SNAPIN, PTPRB, LIN28A, CCR1, MTM1, BCL9L, PSMA8, PAM, DUOX1, DIAPH1, SLC25A6, PSMC4, LTC4S, ANGPT4, CCL25, PTPRK, MPP1, BATF2, QTRT1, ROCK1, WBP4, MTPN, ZBTB46, CARD18, CDK16, SATB1, PKLR, ASPH, ADAMTS8, RAMP2, H2BC5, NOTCH1, WWP2, CREBRF, KDR, KNG1, RAF1, GAREM1, MAP3K7, CCT6A, ADPRHL1, UGT1A9, EBI3, ATP13A2, ATP6V1B2, AP1S1, ATP8A2, HBEGF, DAB2, SIPA1L3, DTNBP1, ADCY3, HTR4, MET, NFE2L2, RNASEH2B, HLA-A, NPNT, MSH2, CREB3, CDKN2D, JUN, EPB41L3, PIP, TRAF3, NAF1, SLC7A3, KMT5B, CDK5, AOPEP, OR14C36, CDCA2, IL2RA, SLC39A10, SLC25A13, SHC1, CRHBP, ADAMTS1, SMC4, HSPD1, KNDC1, RBBP7, MAPK1, ATF2, RHOA, ARHGAP6, RHOQ, DMBT1, MAP7D3, CTCFL, PDCD10, SOX10, ATP5MG, CBFB, TUBB, RGS2, LMO3, HGS, MERTK, ATAD3A, SPINK1, LRRTM4, ADGRG2, TBC1D2, RPAP2, HTR1B, MCRS1, JAZF1, MYH9, SLC17A3, RGS14, DRD2, DCUN1D5, CHRFAM7A, CFB, EPHB2, RPL34, TOP2B, FSTL4, RAB11FIP5, ANXA7, PML, DDX47, FSTL1, VEGFB, YARS1, UBAP2L, KIFC1, RPL41, KCNH2, NEURL1, RPS3A, HLA-B, CXCL17, SEC24D, DAB1, FZD1, ZNF567, GRIN1, HAUS4, PIKFYVE, GATA6, EPHB3, MAP2K5, TENM2, ADH5, DNTT, LPAR4, WDR82, EIF2AK3, PLK5, CHN1, ITGAV, PLOD1, PDXK, DRC9, TRAM1L1, NTRK3, ZRSR2, BBS4, SLC25A10, LEP, MEF2C, GDF7, OR2T8, FSCB, RRP7A
Column: pone.0200003.s006.txt--Unnamed_705

Genes (211): SOX9, ACTRT1, C19orf12, MRPS10, NDUFC1, PKN1, HADH, KCNC1, CPQ, VTN, SFPQ, ECT2, TNC, ANKRD11, ABR, MGARP, KSR1, PRKN, ERLIN2, PLS1, BRCA2, XBP1, GATA3, SLC41A1, EVI5, NFX1, HSP90AA1, SPOCK1, OR8J1, ULK2, SNAPIN, GDF7, PDXP, UNC79, XCR1, REXO2, TNFRSF10B, NDUFS3, FOXH1, TNP2, CASP3, EGFR, COBL, ITGB4, ADGRG3, RFX6, PXT1, DEFA6, CYSLTR2, STK36, ACER2, ITGB3, ZMIZ1, PLA2G4A, F2R, SNX27, MIDN, S100A14, OS9, PLD1, MINK1, SIAH2, NPM1, FOXC1, CACNA1H, FGF13, BBS7, REP15, NRIP1, C1QC, ZIC3, ZSCAN2, PIK3R3, TGIF2, DAXX, SMAD3, PYROXD1, TAOK2, CINP, RNF41, GJA1, CCL24, IDI1, FAM13B, SDF2L1, ADCK1, ANXA2, H3-3A, GJD2, PLD3, CAV1, TP53, CCN1, C4A, STOX2, WNT9A, OPN1SW, WFS1, RPL17, ABL2, IKBKB, FGF1, SLC35A3, DSG2, JPH2, RNPC3, DGKZ, SEC16A, OR52A1, VKORC1, CBS, PSMA4, GGT5, TIMM17B, MMP3, WIPF3, IKBKG, CCL5, USP8, FGD4, MMP14, CDK12, LMOD1, ATP2B3, AGTR2, GNAT3, NSF, CNPY3, WDTC1, RGP1, CLEC2A, VIPR1, CRYGD, NUDT16L1, SUV39H2, GABRA6, LRIG2, GCNT1, WNT11, WASL, CFP, WNT2, ZNF335, CCL19, ARC, KPTN, RBMY1E, OPRM1, SSH1, TCF12, HCN2, FGF17, NPPC, DPYSL4, PRKCH, TLE4, SOX3, ATP8A1, PSMB3, MST1R, CBLN2, PSMC6, MEN1, GUK1, DNAJC3, CTSC, IMPDH1, CPLX1, MKRN2, EZR, GATB, TMBIM6, LRFN1, ENPP1, ARID4A, IL18, RPS6, ATP1B3, MAP1LC3B2, TK2, DDR2, APOBEC3C, ALDOB, NFS1, RAB3GAP1, SSTR4, NTRK3, SPAST, CDKAL1, TIAL1, OXSR1, HFE, RPS6KA1, HMGN2, NRK, DENND2C, CSF1, SH3TC2, SRC, NFAM1, TPO, LST1, RTN2, DEFB103B, PRKCG, ZIC2, RNF11, CREBBP, TBP, MORF4L1, CUL3
Column: pone.0200003.s006.txt--Unnamed_706

Genes (209): SSR1, COX6A1, CD226, SLC6A1, MDFIC, OR2W3, XYLB, PLA2G2E, PSMD13, MPHOSPH10, RPS27, SH2D2A, GCK, TNIP1, AP3S1, LRP1, CSF3R, OR2T34, RIPK2, ETHE1, MAPKAPK5, RASGEF1C, GPR17, CHPT1, PAF1, GORASP1, C1S, GAPDH, SFN, SIK1, ATF3, PIK3R6, HCLS1, DRD3, EXOSC3, CCL7, ACTR2, SNAP47, MACF1, CPLANE1, APLP1, VEGFA, PPP3CA, CDK1, KCNIP1, NDNF, PIK3C2G, PECR, XRCC1, CCNB1, LHX4, ITSN2, PTTG1IP, DAPK1, UBE2I, OR9A4, APOD, DEFB104A, NKX6-1, HERC2, BMX, NUAK1, FGD2, LTB4R2, DMAP1, MYL12B, THRA, RACGAP1, PDE6G, CASK, ID2, FBP1, SGPL1, SYT1, HCAR1, MRGPRE, KLHL3, CRHR2, CD70, CXCL16, EIF4G1, ZSCAN30, SUFU, CSTA, FGF8, EIF3J, KIFC1, CD55, GH1, MAP2K1, KEAP1, PDGFRA, FCGR2B, ZNF79, SLC38A6, EEF2, ASH2L, NR1D1, WWTR1, NUP98, ESR2, CXCL1, BAX, DMD, EGLN1, PTPMT1, CACTIN, ARHGEF1, INO80E, SNCA, NEK9, ATP6V1E1, ATP1A3, EMC4, EMP2, RACK1, MAP2K6, F10, PRDX4, TLL2, GATA5, SLC1A3, FEZF2, FOXJ1, FKBP8, COL17A1, PAXIP1, RBBP5, SLC25A6, PDE7B, PTTG2, SP6, NEFM, ATP2B1, GRK2, PLXNB2, PTPRK, MTERF2, GPR12, TUBGCP5, TGFB1, CHRNA3, PYCR3, UBA52, PSENEN, SLC4A1, H2BC12L, FABP7, NEDD1, TMEM163, COX4I2, ZC4H2, TREM1, MC1R, EGFR, SASH1, NPTN, SLC1A7, SLC5A4, FGR, NEUROD1, TOMM22, IST1, UBR4, PIGW, NAA50, FGF23, MRPL1, LGR5, LRG1, KIF23, PAN2, PCSK9, NCOA3, RPS6KA1, TOLLIP, TACR1, CUL2, SLC25A26, DGKI, RAD21, HES1, CYP4F12, SHOX2, ARF1, DYDC1, FGGY, ERCC8, OR51B4, NEXN, CYP2D6, CLASP1, DUSP21, ALG11, SLC30A5, IVD, PPP2R1B, ACOD1, KLF4, CD200, TBC1D10B, OTULIN, ZFX, COL1A1, USP51, NGF, SOX11, ATF4, PATL1
Column: pone.0200003.s006.txt--Unnamed_707

Genes (212): SPIRE1, PRLH, SFR1, LPIN2, YAP1, DEFB110, DTL, SLC7A9, ADCY2, FLCN, TSPAN1, CLIP1, EIF2S1, SMARCA2, KLF4, CHID1, MTHFD1L, AGO2, GSAP, WHAMM, VSIR, MGLL, SHISA9, DIRAS3, PPEF2, MAP10, KLHDC8A, HTR2A, IL17A, PUS7, BCL2L10, TFAP2A, EZR, EDN1, BLM, PCOLCE2, CELF4, SCN5A, ALK, KLF15, LYL1, KLF5, GATA1, RPS25, RAPGEF3, ATP2B4, YTHDC2, CALHM2, PSMC6, PPP1R12B, EIF2B4, LRRC8D, SEMA3E, VAMP3, ACACB, SOS2, CFD, OR5H2, P3H3, LRRC10, PRPF19, BCAS2, PRKN, NEK3, AVIL, F2R, C2, VPS29, NOS1, TNFRSF14, RAB35, TBX15, TAP1, RPS6KA2, CCL3L1, UBA52, CCNT1, MYO7A, FNIP1, MRC1, CD34, SORCS3, TRIT1, ABCG5, STXBP1, SEMA4B, IKBKG, KLK14, AVPR2, RAD50, GRN, GGCT, GABBR1, CASP5, CCNC, ARL6IP1, MAPK12, CHRNA4, LPCAT4, CSNK2B, CGREF1, ADA2, EIF5A, ZNF335, ARHGEF19, FGF14, IDO1, ITPR1, THY1, LCLAT1, TOPORS, ADPGK, NEFM, EXPH5, OCSTAMP, CAPZB, MEOX1, WNT5B, SKA3, OR10X1, CACNB4, MYO1D, SPHK2, PDGFA, CTSV, GPRC5B, CRY1, TMEM102, RPS29, TSG101, RORA, ENPP7, PFKP, PGAM5, PDILT, TIAM1, DPAGT1, RASA1, SYCP1, SSTR2, TDRD9, MDM2, CNOT1, UCP1, WNT9A, PSMA4, APOC2, PSMA5, OPRM1, TPSAB1, KCNAB3, GGA1, PTPN5, CFHR5, LEAP2, CYBB, YTHDF2, PSME4, NUMBL, RASGRF2, NCBP1, LPL, FOXB1, BRINP3, BCAS3, MYBPC2, RPS3A, TRIP13, FAM20C, BUB3, HLA-C, FABP1, ATP2A2, OR10S1, ABL1, UQCRC1, PKHD1, RPL35A, LHFPL5, GOLGA7, GSPT1, MET, TLX2, CLASP2, CNGB3, CACNA1B, ACP5, EFNA1, HSD17B12, HOXB2, SKIL, UBC, CTBP2, SLC35B3, GJA1, EPB42, CLDN3, CAMK1D, PARVB, MYH14, AP5Z1, NECTIN2, FLT3, ARHGAP35, PRKCE, TBXT, ABCC1, PATL1, COPZ2, ABCA10, GPS2, KLHL18
Column: pone.0200003.s006.txt--Unnamed_708

Genes (212): OSBP2, NKX3-1, CYBA, SLC12A4, ARL1, SERPINE2, THPO, IRAK1, PACS1, POLR1D, KRT80, HPRT1, GALNT7, OR2AP1, RBP4, HSPA5, PLAGL1, CHD4, DBNL, RAP1A, GSK3B, GRXCR1, MKKS, IL13, AKAP9, HMX3, CRBN, TMEM214, PKD2L2, ISCU, CARMIL2, SUMO1, HLA-DMA, AKAP17A, AZU1, KANSL2, TRIM11, STK38L, FXN, MTF1, RPS6KA3, TGFA, STAT5B, C1orf35, VAPB, EPHA8, ALDH18A1, ERP29, KIF4A, CROCC, SFN, MTA1, SERPINI1, CCNA2, SULF2, ARHGEF18, ERLIN2, AGT, PSMA6, PCID2, NECTIN2, JAKMIP3, CCL4, CAMK2D, FUBP3, HES1, AK5, ATP2B4, DTL, FGG, DMTN, HRAS, RPS12, BRICD5, NDUFB6, ARPC1B, STK25, SESN2, PDE2A, ATP6V1G3, RPS9, ADCY3, BLOC1S1, TRIAP1, ATP6V1B1, FCAR, FZD2, ARHGAP17, RAG1, KLRF2, SPNS2, SEC24A, ITIH2, FUT8, NOS1, SEL1L, QKI, NLRC4, PABPC1L2B, TXNL4B, PDCL, DCAF1, HSPB7, ATG14, MESD, GPR27, SPRY2, TACR3, KLF10, CGGBP1, PLEKHG2, ERCC5, PCNA, IFNA17, DRC4, PFKFB3, PTPRO, H2AB3, PRKAR1A, IFT172, RIMS1, MNS1, SLIRP, ADRA2B, NGFR, KDM5A, SMAD6, TMEM38A, XBP1, MSH6, PTHLH, NDEL1, BOK, ANAPC5, SIK2, FLRT1, CTNNB1, OR2A25, THOC2, STX1A, CITED2, HOMER1, CYP2J2, PLA2G4F, MYOCD, PRAMEF19, SGMS2, CALM3, CYP39A1, GDPD2, GNB4, POR, GRIK2, NLRC5, IRS2, CTNNA2, TSFM, RPL3, GIP, RORA, GSX2, TLR9, OR8A1, EHD4, CASP3, SIPA1, PIBF1, KRT83, MMD, OR51G2, ADCY6, PLA2G2A, KCNJ10, MYC, SEMA3B, EIF3H, NMRAL1, FLNA, PAX6, ITGB5, RELB, IGLL5, MICAL1, AAAS, DKKL1, ZC3H8, LPAR5, ALKBH7, FNTA, COLEC12, ZGPAT, RNPS1, PMPCA, RBP1, MACROH2A2, GATA1, MBD2, SHOX2, ECE1, RNF128, TPP2, H3C4, WT1, BUB1B, DISP3, IL33, MYO7A, KLHL20, MEN1, PML, ZIC2, SLC12A1
Column: pone.0200003.s006.txt--Unnamed_709

Genes (209): SMAD9, MRPL40, CLCN4, CYCS, ADGRE1, MAPK9, TSPY1, LTBP1, HSD11B2, NRF1, TSPAN6, PSMB11, BBC3, KIFC2, CPNE1, CENPE, WFDC10B, TLR6, TPR, CHCHD10, ITGB1, BYSL, CHMP2B, IL23R, ZC3HAV1, NCF1, CTDP1, KRT19, HEXIM1, MMP1, PSMB4, SERPINB13, MERTK, TNXB, BTG2, HIF3A, MALL, ABAT, FLRT3, THEM4, KIF26B, NAA15, CEP76, DNASE1, FZD9, CCL2, CNTN4, PTPN2, SPTBN4, BIRC3, KDM4D, NUDT16, KCNB2, ZIC3, RELN, JCHAIN, HIF1A, PAF1, RAB13, CRYL1, OR4F3, CCL20, SEMA5B, DHRS7, TUT4, CTSH, FPGT, FGF18, NDUFAB1, EAPP, ARPC3, VAMP8, PALS1, CHAT, YWHAG, CCNL1, ITGA6, SLC60A2, BCAR3, BUB3, PI4K2A, RPS3, SUMO1, FLOT1, CXCL9, GSTO1, ETV2, GPX1, NT5C3B, SDHA, EPB41L5, MTCL1, SPHK1, GLP1R, ST8SIA3, NEFH, CHFR, NELFB, RRAGB, CPEB3, ABT1, JUN, HRAS, CMPK2, PCDHB14, NEU1, KIF5C, PSMD1, ATP1A2, SDCBP, HOOK3, DNAAF11, MAPT, NELFE, NSUN6, CHRNA2, YWHAE, ABCC2, FCHO1, SCARF1, FAR1, IL17RB, ORC5, PXYLP1, LRTM1, TICAM1, DYNC2LI1, OR5K2, LMO2, CSF3, CCNB1, KCNV1, IL1A, TCF7, AP1M1, MESP1, MBOAT2, SRSF5, GRIN2A, H2AC25, DSCC1, CCL1, CACNB3, ANK1, TRIM28, GNA13, C2CD5, ARF5, CDIPT, RUFY3, NRG1, GABRR2, SFRP1, TLR4, ELMO2, FEZF2, TRAM2, UNC119, WDPCP, NUP54, TAMALIN, RFPL4B, ATP6V1B2, SYK, FASLG, RAD51C, HCK, FBXL5, TNS1, ANXA5, YOD1, LZTS2, CNNM4, CEP152, TBC1D9B, CERT1, TBL1X, TRIM25, UNC93B1, IL6ST, ACADVL, OR5AP2, DOC2B, CCK, CHRNA6, GNGT1, NLGN1, CEND1, PLAG1, GPR149, KCNC4, MYOM1, SERPINB5, SERPINF1, BMP7, STX6, SSTR4, AHR, REST, TIRAP, IFI16, PDPK1, TMEM107, MRPL2, BDKRB1, CAV1, WIPF1, PKMYT1, PFN2
Column: pone.0200003.s006.txt--Unnamed_710

Genes (208): FANCG, TBL2, PRDM16, PSMC4, E2F4, TRPV2, OPRL1, FLT3, CDC6, KCNK6, RPL29, SMYD3, SOCS2, ABCD1, AKR1C2, TESC, SETD6, ABCC5, ODC1, CCT5, AK4, PANK2, CELF1, FPR2, RUNX2, LAP3, MEIS2, FBXO7, CCL14, GATA3, TSPO, GPLD1, OR5K1, MDM4, FBXW8, NTN1, CASP8, TP53INP1, PITPNB, FMO1, RANBP9, SPTBN1, SNF8, UMOD, NOS1, FXYD7, NKX6-1, MAP3K14, SEMA5A, PSME1, SETD7, TNKS, FGFBP1, LATS1, RAC2, ZSCAN5B, LDHA, B3GALT2, FGF21, F2R, CUL4B, SMAD1, TXNIP, WASF1, NHERF1, ACACA, RTCA, RNF8, NF1, ARNT2, AIFM1, S100A9, IAPP, CHST13, LTK, VAV1, PITX2, BDKRB2, ROCK2, RALA, DUSP5, GPX3, RNASEH2A, NGFR, RYR1, TGFBI, ITPKB, IL13, AMOT, PAK2, PAK3, G0S2, MAPDA, LPO, THRA, TNFSF11, TUBGCP4, MTHFD2L, RC3H1, PLK5, FAS, ZSCAN2, PNRC2, SOCS5, KDM6B, WWTR1, TNFAIP6, AMBRA1, RBMX, MCFD2, PPP1CB, LDHC, DENND4B, OPTN, MDH1, ODAD2, NPHS1, BMP6, TENM4, SLF1, GABRR3, CCND1, PTPRF, PSMB4, PPP3R1, LCE2A, NCK2, GTF2F2, HTR3C, KIFC1, PIGP, ILF2, HYKK, DLD, PMEL, PARK7, WNK4, PTGES2, SP5, SH3GL2, EAF2, CUL5, STK25, SPAG17, PDCL, C3, APOH, ZC3H14, VCP, CALCOCO2, NKX2-5, KDM5B, RASGRF1, FGD3, TOR1A, EGFR, ATP6V1A, LRRC4C, IGF2, MAFB, GATA4, POLR2H, IFNA4, ETV5, FMN2, TRPC1, COPZ1, IL4, CDKN1A, VPS25, GPR63, SLC1A5, BASP1, FOSB, IL17B, DLGAP2, MRPS34, GNA12, CRACR2A, RB1, PSMB1, ZNF365, FOXC2, AP1B1, HTR2C, NDUFB7, TNR, TXNRD3, NINL, SFRP1, SLC16A1, ARNT, YWHAQ, HTR2B, DBNL, MAPK8, VPS37B, LUM, JAK3, GUCY2D, SLC13A3, PDE4A, MAPT, ATP6V1B1, JUP, EPN1, CHRNA1, BCL3
Column: pone.0200003.s006.txt--Unnamed_711

Genes (211): PIK3CA, GRB2, ZNF559-ZNF177, IRF4, DDX3X, KLRK1, STK24, RASAL1, VIP, ALDH1A2, IFNG, OAZ3, TET2, GTF2H2, AGBL3, LUM, BPGM, MAP3K8, SLC39A11, ACYP2, TBXT, ALS2, ADGRG1, IVNS1ABP, NPY1R, PSMC5, EZR, SWAP70, TCIRG1, HECTD3, IRAK2, HES1, CALM3, RALB, UBE2D2, MRPS30, SNRPE, DYNC2H1, DRG2, AVPR2, NHERF1, SOHLH1, CAPN6, CTSA, AMH, RBBP5, HIKESHI, PON1, TTYH2, TGFA, PPP1R1C, TRPC4, KCNK2, TPD52L1, ABCA7, PLCD1, TNIK, KDM3A, SERPINE3, ATXN10, RPS6KA2, HUS1, PLD1, GATA3, PCYT1B, TRAFD1, XCL1, NACC2, PPARGC1B, PHB1, LDLRAP1, IL24, AKAP13, WAC, HMBS, MPPE1, CD74, NELFB, SASH1, ADRA1B, PSMC6, PSMB11, FHL3, MGARP, CREB3L3, SLC6A4, RPLP0, ZNRF3, DLGAP5, SAA1, PSMC3IP, RDH5, DICER1, ITPR3, DYNLT3, PSMD3, HPX, OR1A1, FZD2, HLA-B, HEY2, IQGAP3, RASGRP1, OTOF, MIGA1, RARS2, MAP2K1, SPACA3, ABRAXAS2, ZNF532, DEFB106A, RASGRP3, ZNF365, CHRD, FOXA2, OLIG3, AIFM3, TDRD12, SDCBP, IFT70A, ARID1B, PLCG2, CBFA2T3, EFNA1, ATP2A2, FSCN2, GRID1, CYP26B1, GNG13, NFIB, DIRAS1, KCNJ8, UFC1, SUPT6H, CSK, RNASE13, GPR65, UNC13A, INS, BANP, ACTA2, DEFA3, KRT25, TRIM22, DHRSX, PPARD, TRIP4, ANGPT1, WT1, NR5A1, PGM3, MEF2C, ELMO2, CLEC4A, ALOX15B, ASCL3, CSDC2, TESC, USP17L2, OR8B12, NDST1, CLIC4, CDON, BEX3, ABCD1, CEP83, CERS2, POLR3G, CHCHD7, ADGRA3, MATN2, CHRNA10, HES3, CAT, ZC3H8, FLOT2, UBAP2L, HSP90B1, MREG, HNF1A, LBP, GPER1, YWHAZ, EVI5L, UGT8, MYO5A, CDK16, SLC15A5, AGTRAP, HIF1A, AKR1C3, CDK5R1, ALDH7A1, EIF2D, SYT17, AKR1C1, ATG2B, CD300LG, CSNK2A1, CYP2A13, NFIC, ALG13, IL17RA, FGFR1OP2, PAX6, MMP19, NFKBIL1, GUCA1B, GPR132, LRRC4C, SEMA4D
Column: pone.0200003.s006.txt--Unnamed_712

Genes (211): DVL1, ETV7, C5, CLIC5, SCARB1, DBH, DMRTA2, APOA2, TP53, CTSH, OR52N5, HINT1, IMPDH2, VKORC1L1, MYO6, PPP1R15A, DNAAF2, SUMO1, MICA, TSPO, JARID2, RAB25, RITA1, SSH1, IFT52, PNPLA1, PECAM1, BMP8A, PDGFA, KCNC1, SNRPD2, ATP6V1E1, INSIG1, BAMBI, SCAMP4, TRAPPC1, USP39, KLB, PLIN5, IRF1, SEMA4D, MT1X, FNIP2, HOGA1, HAAO, CPT1C, NFATC4, TRAF2, NDUFA3, ARX, NKX3-2, SMG6, SIRT2, AKT1, TEX101, CELF3, SPIRE1, CEACAM1, KLF17, KCNIP2, ARPC3, NCF4, ZNF106, ARSD, PDE5A, HMGB2, BCR, SHC1, CYTH2, SACK1D, CSF3, DGAT2, ATP6V1G2, SCT, PTK2, UTP6, PLCB1, LMTK2, SAMD4A, MYLIP, H2BC21, HNF1A, RAD18, NKD1, TLR9, RSKR, PITX3, ACTN4, TBX21, ELMOD1, PRKD2, SMN2, SMURF1, RCHY1, ZSCAN21, ITGA1, SERP1, DUSP18, UBR4, CUL7, DUSP1, RPS6KA1, EPHB2, FOXO1, LYN, GCGR, BAX, CXCL12, SLC24A2, SLC40A1, DSN1, PDPN, ITK, MAP3K7, PANX1, LONP2, FZD7, LIN7A, TRIM25, HBEGF, MDM2, PRDM6, ATP2A2, EPHX2, LPL, PSME2, TIMM10B, PROX1, VN1R3, NFE2L2, ANXA6, GTSF1, EYA1, ERBB2, MST1R, OR5M8, RPS29, DUSP2, PPFIA1, PLD1, DNM2, ZNF430, FN3K, LCP2, FADD, GATA6, GAL3ST1, NLRP2B, ECE2, TET1, UCN, DCN, RAP1A, MAGI1, BLNK, KCNV2, FBXO10, PPP1R15B, FLNA, YWHAH, ST6GAL1, GRHL1, PIK3R1, OTOG, PDCD10, ATF6, PPP2R3C, KIF4B, RPL38, TRIP13, VIPR1, SMC3, LZTS2, LILRB4, HSD17B7, IZUMO3, KIFC3, GABRA6, TLR4, DOCK1, CPOX, PSMD3, MYOC, CCNA2, PTDSS1, AGRN, LHX1, OPRK1, NR1I3, DECR1, CREBBP, TCF3, HSP90B1, TCTN3, ANKS1A, PARL, SYPL2, UBE2F, AKR1A1, PSMA6, PLOD2, LMCD1, DYNLL2, HTRA2, STX4, GTF2H3, WAC, ECSCR, INPPL1, SLF1, HLA-DPA1
Column: pone.0200003.s006.txt--Unnamed_713

Genes (209): REP15, IDH1, GNB1, SERPINA12, STUB1, TSPY2, NECTIN2, MRPL34, SDR9C7, AKT1S1, SYVN1, GAB1, WWC2, DNER, MED16, NPTN, SLC2A2, MTM1, NUP210, NFASC, GSTM3, TBX5, BCO1, TNS1, NCS1, CDS1, GJA1, TERT, UQCRHL, FKBP1B, ADD2, L3MBTL2, KAT7, RASL11A, IRAK3, CUL1, PSME4, CLPX, RPS26, MYADM, POP7, KMT2A, UBA52, RETN, APOH, ADORA2B, UMOD, SALL1, ITGAL, CDH5, CATSPER4, PPARA, CHMP2B, SRP54, ELMO1, NKX3-1, NUP85, ACTG2, RPS21, CALCR, VCP, SLC1A3, IFI44L, TRPM1, AVIL, MKKS, RELT, KLF2, KIF15, KLB, C15orf62, FOXA3, CDH1, AURKC, MOSPD1, PIMREG, CMKLR2, DMTN, EREG, VIPR2, ALS2, CCR5, SMC6, PML, FGF9, GABBR1, DDAH2, FBXO5, IL15, NR6A1, TACSTD2, SDC2, PPP1R3D, APC, HOXD13, E4F1, DUSP1, LRRTM1, MRPL58, UQCC2, RDH11, NSF, HSP90AA1, TRPV1, FZD8, YAP1, CXCL2, AGTR2, REEP2, NR1H2, ESR2, WNK4, NANOS3, GRB2, SOS2, KIFC3, ARHGEF11, NEDD4L, PPP1CC, RPL29, HNRNPK, COQ4, MAP1B, GPAA1, FPR1, ELP1, PSMD13, OLA1, ID1, EEF2K, MBP, SPAST, CCNG2, CGAS, ARFGAP3, DPY30, NCMAP, MTDH, PPT1, SCTR, FTH1, XDH, STOML2, ICAM2, RGS6, GFM1, SHARPIN, ACHE, RXRG, TRAF3, CACNB4, ISG15, CLN6, PER1, B2M, MYPOP, SEMA4A, PRAG1, SDS, SLC25A44, IPO9, PUS1, FSHR, HRG, SFTPD, ARPC5, RNF19A, DNMT3B, ERBB2, PIK3R6, CEPT1, MYO1F, TNR, FGF6, GART, RAB2B, OR1N2, NDUFB3, CTPS1, ALCAM, DVL1, GLRA1, CAPN12, CHRNB2, RNF5, PRAMEF8, OR10A5, CTSK, HSPA1B, KCNB1, WNT8B, MAPK1, RAB3GAP1, KCNAB3, MTPN, ABCB10, SYNGAP1, POLR3K, E2F8, BMP5, RORB, NPHS1, ACER2, RASL10B, MT3, AP3B1, DHX36, NTRK3, ABRA
Column: pone.0200003.s006.txt--Unnamed_714

Genes (208): NBN, AP3D1, LMTK2, NOS2, CARD9, ANXA2, ARHGEF1, ALDH5A1, FGF13, ADGRG2, VTCN1, COA6, ACVR1C, SOAT1, KCNIP2, SLC39A10, RPS27, TNFRSF18, WNT2B, TSPAN33, CSNK1D, PPP1R14B, CHAD, GRIK5, PRAMEF4, RPS6KA1, ERBIN, ABCA12, FTO, ACSL1, TRAPPC3L, PLCB1, NODAL, RHOF, TIAM1, SLC4A1, POFUT3, EPS8, CYBA, SMAP2, SFN, GAL, NFIA, PNN, DRD5, PSMC1, RB1, XCL2, SLC9C2, SKIL, CAT, TMC2, RARRES2, SUCLA2, ERG, IDE, RAD51, FKBP1B, HES3, EVA1A, NIBAN1, AKT2, IFT25, WDR46, MKS1, GALR2, INPP5B, RPS12, HNRNPH1, PLGRKT, RFTN1, LTA, DEPDC1, ZNF92, TBC1D2B, KIF17, RANBP6, TRAF6, DAGLA, GRM4, MAP1B, GLI1, RPS3, ERAP1, ECPAS, TMED1, HIPK2, MLST8, P3H2, FOXC1, CHEK2, WDR48, H2BC12L, CSF3, NRL, TXN2, KIF5B, SCN10A, CEBPZ, ICAM1, DYNC2H1, ZEB1, SOX15, NR1D2, BICC1, PRKDC, ARPC4, UPRT, DMRT2, IRAK3, CNOT6, TMBIM6, NME8, ADAM17, UTRN, CHRNB3, CCL14, SEC23B, CLDN3, NR2F1, CASP8, SLC44A2, CAMSAP3, ATG4C, P2RY2, FAT4, CLMP, HDAC7, ATP7A, WIPF1, OR5M3, PPM1A, TPCN2, KCNE2, CD52, DUS3L, HYDIN, DISC1, SBF1, PPP1R17, CLDN20, SLC6A14, RPL22, DKK1, GRSF1, TRIM40, HSPA9, VCP, NUSAP1, CCL2, HCRT, POLR2L, ZNF280C, RBBP7, SMAD4, EDAR, LONRF3, PRMT5, WDFY2, BSG, CCT2, APMAP, HTR2B, B3GNT4, CYP51A1, VASP, KCNC1, SMPDL3A, EPHA8, PML, ATP1B1, DCTN1, SGMS2, NR5A1, VPS28, RUVBL1, TP53INP1, P2RX4, KLF4, PPARG, BMX, CD79B, OR4D1, DRD2, STK16, GBP1, JADE3, GCDH, BOK, ANXA3, PPARGC1A, PKD1, MAPT, FGFR1OP2, MAPK13, SHISA5, APP, KTN1, RAB3A, ROPN1B, TUSC3, UBXN4, NKRF, PCSK1N, RPS17, GPR3, JAM3, FLRT3
Column: pone.0200003.s006.txt--Unnamed_715

Genes (206): GAS6, MAP4K2, DRC9, H1-0, HTATIP2, GHITM, LAMA4, PLSCR1, FZD2, CATSPERZ, IGF1R, MDK, LAMA5, PTPRO, KLHL22, ARHGAP6, SYT4, GATA4, TBX2, S100A7, BNIP3L, PIGH, USP1, CXCR4, ATP6AP1, STAT5B, CCN2, LRRC4B, EGR2, GCGR, PLAUR, SLC7A10, RPS7, CD274, IFNG, PEX19, SAMD4A, WFDC10B, PRKAG2, SLC2A8, CDON, PCIF1, SLC6A4, UBE3D, HAP1, TGFB1, MC1R, ATP7A, NFKBIA, EVI5, PDYN, XPO1, GABRB1, HMGCR, GSDMD, NOS1AP, LHX3, BCL2L12, SLCO1B3, SH3BP4, NCBP1, ESX1, NCKAP1L, AMBP, TENM2, COX11, NTRK1, IL33, LPO, IDO1, ANAPC2, CPSF7, PTBP2, HNRNPL, RAB3IL1, CUL3, NRGN, PCK1, BMP2, CD6, HRNR, C4A, CCK, EDN1, KCNJ8, PHLPP1, ITGBL1, RIOK2, THBS1, INSRR, NOD1, USP22, STK38L, MAP2K2, SLC4A11, APOD, CIB1, ASH1L, BCS1L, PLXNA3, TUBB2B, TTK, CTSL, ERBIN, INTS13, NR1H4, OR1E2, FGF7, PRKCI, SPTLC3, SLC71A1, SUMF1, NEK7, RABAC1, TAL2, NVL, OR4C11, TRMT112, RPS2, MAP3K5, CXCL12, MRGPRX2, RREB1, CATSPERB, RAD21L1, GPR37, PGS1, SLC2A1, GPT2, GPER1, DGAT2, CHMP1B, MMP9, TOMM20, CPEB1, RPL13, ROBO1, EED, LCE1C, SLC39A6, BTBD10, REEP2, TOM1, MOGS, TGFBR2, MEFV, SLC31A2, BTRC, CCL3, ABCA7, G6PC1, FSD1, ZW10, OR13G1, F3, CCNB3, GADD45GIP1, EEF1G, TNK1, NDUFAF2, SMC3, TLX2, CHRNA5, IFNL1, LCK, GFRAL, PML, PPP2R5B, CDK1, CRK, NKX2-5, PSMD3, FEZ1, MT3, MGAT2, GPR37L1, MYO1D, PGLYRP2, USP17L1, SLC25A16, PKM, ZBTB18, ARHGEF37, NKD2, H3C1, FGF23, ASS1, ATXN2L, TUBB4A, TAF1, ICAM1, OGG1, PLA2G4D, PELI1, RNASEH2A, FARP1, GJC1, VEGFC, ATP6V1D, PTGDR2, NUP35, CSPG4, DAB2IP, EPHA5, RPS6KA5, SMARCA5
Column: pone.0200003.s006.txt--Unnamed_716

Genes (207): HOXA5, GALR3, CSF1R, UBQLN1, TMEM102, HOXC10, ZMIZ2, GRIK4, ZNRF3, PTPRS, ZW10, PSRC1, GABPA, H4C11, TNFSF14, ACER3, UCN, FCER2, NGRN, PARD6A, BCL2, SLC35H1, PRKCZ, CAMK2A, CHRNA7, HSF2BP, PSMA5, MAP7, OR6C65, DUSP4, BGN, SCARB1, ARHGEF16, GUCA1A, OR10H1, OGDH, STX4, ANKH, INPP5B, ASPN, BLK, ITGAL, NOD2, EEF1D, ATP5PD, HINFP, IFT140, TBR1, ATP6V1H, ACKR3, ADAM8, OR5H6, TRIM13, MSH2, CAMKK2, PPP1R9A, POMT1, GPT2, GPAT2, TAAR5, MAML1, IL15, LINGO2, S100A8, GOLGA1, TYSND1, HSPB1, SGK3, TCHP, ARAF, SPTBN1, TRPM7, VASP, OTUB1, AKAP8L, UBE2K, MYO7A, BRINP3, INPP5K, DLL1, APC, CPNE5, REL, GPR143, GOLGA2, CETP, AGER, KANSL3, YIPF1, RPL26, NUP62, RET, NSUN4, EIF3CL, MYH10, TSPY8, NEUROD2, FGD5, RGS6, NUCLEOLIN, PPEF1, RPS19, ATP2B4, ZNF354A, H4C5, FLNA, MAVS, SS18L1, KCNB1, GNAZ, KIF4A, TERF1, NRG4, DDX23, CCAR2, TMED4, RIPK3, POLR3K, PPM1A, IMMP1L, TYMS, RERG, SLC38A7, AKR1B1, PLEKHG2, SCRT2, CTTNBP2, CDY1B, MNDA, CDK9, PTGER4, TNFSF10, MB, CDC20, ACSL3, PPP1R1B, TFDP3, BAD, LMAN2L, ACVR2B, STS, TNFAIP3, AASS, TGFBR2, SMARCAD1, RPL15, ORMDL1, IFT172, KIDINS220, SERPINE1, ZSCAN23, MSN, ST8SIA6, KLRK1, USP2, NRBP2, RGS2, MVD, LRP6, CCL3L1, MED1, TRIB3, RXRA, EDNRA, PEX1, COPS8, POLR2L, RTCB, RCN1, RFWD3, IFNAR1, FAP, ESRRB, HGFAC, C4B, ACSF3, ARRDC4, RANBP9, ARHGEF4, CLGN, ZNF536, KIAA1191, PHLPP1, ACOX3, GRK4, CDK1, AQP4, GAPDHS, ACVR1, TBC1D10B, NRBF2, ATP6V0A4, XIAP, THAP6, MTFR1L, C4BPA, MOCS1, FGFR4, PPP2CA, HSP90AA1, ETS1, PDGFRB, ERCC6, MYCBPAP, ZNF133, YES1, GDI1
Column: pone.0200003.s006.txt--Unnamed_717

Genes (210): LMOD3, PROC, H4C13, TICAM1, NME1, CCL5, NME5, UBE2K, MECP2, LRRTM4, KDM1A, PSMB4, CHST11, CCT3, SCGB1A1, CCL19, EHD1, CEP112, OR5H2, TPCN2, NGFR, GABRA5, ANGPT4, NR2F2, MAP3K7, AFG2A, OPRM1, PNPT1, PLB1, PLCD1, NOS3, PGK1, LYN, ITGA8, MPG, SGK3, ADIPOQ, PTGER3, ATP5MC1, RPS6KB2, CSTA, PDE4A, S100A9, PIK3CA, SLC17A7, STYX, GTF2H1, PLXNA4, SOD2, CEACAM5, WIZ, LHX4, IL2RG, SLC16A10, CCNB1IP1, CNTN2, CTNND1, PITX2, OPRK1, IFT172, COMMD1, GDPD5, RAB3IP, POU1F1, OR5A2, ADAMTSL2, MYOG, GCM1, TCF7L1, POLDIP2, SNRPA1, BMP4, SNTG2, SCMH1, CISD2, TRPM6, TLR3, ARHGAP20, BMP7, SKP2, WNK4, SPRED1, FBXL4, SLC44A1, EIF4A3, ITGB8, MAD2L1BP, RPL27, ARRB2, CCR5, DLG1, BRCA2, RAB13, OR2AK2, HTR3D, DHODH, NR2E3, NELFA, SUZ12, PLEKHG5, KCNK16, MERTK, DEDD2, PKD1L1, PCM1, TFAP2C, EIF2A, CDK12, CDK5, TLE2, ASAP1, NUP62, ARMC10, PHAX, FNBP1L, EPHA5, VAMP3, PAFAH1B1, ITGA1, MAPK8IP2, PPEF2, GPC2, PLA2G1B, CYBB, NOTCH1, PEMT, TBC1D2, CTDNEP1, HLA-DRB5, KCNQ3, CLTC, ACTN2, TNFSF8, RPP25, DNAJC10, OXSR1, KDM5B, FBXL2, TRPC4, CCL4, RNF111, NEUROG1, SFRP4, CDT1, SELENOS, ANKRD54, CLSTN1, FAP, BCL6, OPHN1, ARRDC4, SLC4A7, NOX5, MAP1S, PRG3, SYT1, GNG3, QPRT, TFAP2A, TP63, PRKCQ, FGB, H2AB1, MT3, IRAK1, AKAP9, CCM2L, TRIM28, ID3, DGCR8, LDHAL6B, RPL36, LRRC4B, DLX1, ARSB, PGLYRP2, SETMAR, PRSS50, MLLT1, PSMD4, ITGA10, WDR19, UPB1, OR2B11, IRF7, RPL24, UHRF2, BCL3, BCL2, ADGRG3, MAP3K20, GCDH, RERE, LIPT1, EMC9, ITGB7, DHX58, PRDX5, PLEKHH2, CSK, SNX5, SORL1, EMX2, SCIN, CCN6, SHROOM2, C1QBP, TRMT1L, TSC2, ATP5F1E
Column: pone.0200003.s006.txt--Unnamed_718

Genes (205): PPP2R3A, BLCAP, SEMA3D, RGN, SLC4A4, TBXA2R, PSMB2, DTL, DHX33, CNN1, MICAL2, MRPL54, CAV1, PDCL3, SERPINB9, ADIPOQ, HS3ST6, SSTR1, OR4K5, PSMF1, LMX1A, PKP4, VCAM1, RBM18, ALOX12B, EDN3, RAB7B, IL1A, CTNNBIP1, IL4, PRKAA2, BIN3, GORASP1, DRD2, MRPS27, LYN, MYBL2, REG3A, LIPG, LMBRD1, USP7, CPLX3, PLOD1, CENPW, VAV1, RPL4, CTNNB1, CPT1A, LIPI, TWF1, BTC, CCL8, POU4F2, FOXRED2, SEC24C, NR1D1, GFAP, NDUFB9, APP, AHR, HOMER1, NKX2-5, CDC7, POM121C, GFM2, SEMA5A, DLD, BBS2, KLLN, CTTN, ZDHHC22, NR2E1, CACNA1F, PSMC3, ZDHHC17, HTR2C, PTDSS2, PDCL2, SLC5A6, C4BPB, ATP6V0E1, GATA3, KIF9, CHRNA5, ZNF90, SLX1A, CSNK1D, MCM4, VEGFB, CLEC4C, LAMA5, PDGFD, DEFA1, MYOD1, ID1, SOHLH1, CCL5, MARCKSL1, FBXL15, CDKN1C, CNKSR3, FGF18, DOCK7, CSNK2B, GLP1R, CD320, FOXO6, NDUFB8, WDR77, VDAC1, GCC1, DLG4, RBBP4, MOGAT3, PTGES3, PHACTR2, CCT6A, CWC22, RAB5A, SPRY2, H3C11, RUNX2, DCAF17, PADI2, THOC2, MYH9, SLC38A9, NUDT19, GLA, TMEM130, AGAP2, NONO, ANXA3, KANK1, TPM1, LIMK2, SLC39A14, UMODL1, KIAA1549L, RPLP1, SOX8, FOLR1, IFT88, MAVS, XBP1, KCNS1, MAP2K6, GRIA1, CAPN3, CD93, FGF13, IRAK2, JAK2, BRSK2, ESR1, RAPGEF3, MLXIPL, SRGN, RPL3L, TRAM1, RGP1, PYCARD, HNMT, SLC4A1, CD55, AP2S1, ADRB3, UBE2E2, PXDN, FBXO8, THRA, SF3B6, VAMP2, RRAS, SDC4, ME1, IFNAR1, SBF2, EPS15, SPPL3, STMP1, XCL1, HCK, LAMP2, VIL1, PPM1G, CYP11B2, GNPAT, RHBDD1, RNF31, TESK1, CXCL16, COBL, ATG5, FMO2, PRKAR1B, ATF4, HELZ2, RANBP3L, TAS2R19, GRIN1, YES1, CHRM2, LDB1, PARP1
Column: pone.0200003.s006.txt--Unnamed_719

Paper: PMC6049916 (part 119 of 145)
